Source: Rummagene, which extracts columns of genes from supplementary tables. Genes are given as human symbols even where the study used another organism, and not in the table's order.

Genes (12): CDC25A, CDKN2A, CTBP2, CUL2, EGFR, RBFOX1, RPS15, SEMA6A, SMPD3, TBC1D5, TMEM98, ZNF281
Column: fpls-13-839044.nxml--Unnamed_1
Caption: 15 key feature genes chosen by CRIA defined by equation (26) are listed in **Table 6**  The top 15 feature genes chosen by CRIA defined as equation (26)RPS15TBC1D5CUL2SMPD3CTAGE10PC1orf98ZNF281CDKN2AEGFRTMEM98CTBP2SEMA6AMIR1208RBFOX1CDC25A

Paper: PMC8978562
